Paper: PMC10106835
Source: Rummagene, which extracts columns of genes from supplementary tables. Genes are given as human symbols even where the study used another organism, and not in the table's order.

Column: fcimb-13-1074847.nxml--HGNC
Caption: tuberculosis (Wang et al., 2018). The top 50 DEG by significance are presented in **Table 2**  The top 50 genes differentially expressed during acute HIV infection, eight of which were positively correlated with viral loadTMEM155CDCA7NUSAP1KIAA0101TYMSNCAPGCDC45CD8BPCCNA2DTLMELKKIF11CD8BBUB1BMYL6BMKI67ANLNCCL5RRM2PBKUHRF1CLSPNCDC6MCM10CDCA5TOP2AAPOBEC3HFABP5KIF15ASPMBRIP1SKA3GINS2KIF7E2F8EXO1KIF2CPOLQMCM4TPX2SLC27A2CDC25AKIFC1ESCO2E2F7CENPMNEIL3CD8AMIR4435-1HGRAD54L
Genes (49): CENPM CCL5 E2F7 CLSPN E2F8 NUSAP1 KIFC1 CD8B CDC25A MELK APOBEC3H KIF2C MCM10 GINS2 CD8B2 SLC27A2 CDCA5 DTL SKA3 MYL6B CDC45 TPX2 CDC6 FABP5 NEIL3 SMIM43 CCNA2 BRIP1 EXO1 UHRF1 RRM2 PBK KIF15 ANLN RAD54L MCM4 CDCA7 ESCO2 TOP2A TYMS BUB1B KIF11 ASPM MKI67 KIF7 NCAPG CD8A POLQ PCLAF
